Paper: PMC12256823
Source: Rummagene, which extracts columns of genes from supplementary tables. Genes are given as human symbols even where the study used another organism, and not in the table's order.

Column: mmc2.xlsx-S4-Supplemental_table_4_Genes_previously_associated_with_Mendelian_cardiomyopathies_or_arrhythmias
Genes (98): LDB3, LAMA4, PKP2, RYR2, NPPA, CDH2, MYOZ2, PPA2, IRX3, CAV3, GNB5, FHL1, BAG3, CRYAB, HOOK3, MYL3, TBX20, RRAD, FHOD3, TAFAZZIN, TCAP, LAMP2, PLN, ANK2, GJC1, NKX2-5, ACTC1, CSRP3, SNTA1, ACTN2, CACNA1D, ANK3, ABCC9, JPH2, CALM2, MYH7, DSC2, MIB1, FHL2, DMD, DSG2, RANGRF, ALG10B, KCNA5, CALM3, AKAP9, FKRP, CASQ2, LMNA, NEXN, TRPM4, KCNE2, PRKAG2, DSP, TMEM43, DPP6, PRDM16, TNNT2, KCNAB2, DES, TNNC1, KCNH2, MYBPC3, TPM1, KCNE1, TNNI3K, MYH6, TRIM63, GLA, RBM20, CALM1, TTR, GJA5, CALR3, GNB2, VCL, JUP, KCND3, KCNJ2, CTNNA3, SLC4A3, ANKRD1, TRDN, TNNI3, ALPK3, KCNQ1, FLNC, EMD, TTN, MYL4, HEY2, MYPN, SCN5A, MYL2, TECRL, MYLK3, HCN4, CACNA1C
